Source: Rummagene, which extracts columns of genes from supplementary tables. Genes are given as human symbols even where the study used another organism, and not in the table's order.

Genes (8): GABBR1, KYAT1, CHRM1, ACP1, NAALAD2, GRM3, HRG, PTPN9
Column: ijms-26-08121.nxml-Table_5-FCtx_Protein

Genes (9): MAPT, TARDBP, TH, GFAP, PARK7, LRRK2, AIF1L, SNCA, APP
Column: ijms-26-08121.nxml-Table_6-Protein

Paper: PMC12428343
